Gene lists read by software from the paper's tables and supplementary files (Rummagene). Names were converted to human gene symbols, whatever the organism studied; row order is not kept.

Genes (158): TRABD, NFU1, PRRT1, GSDMA, SPRED2, NHLH1, SH3RF3, ZBTB38, PDE4D, IL7R, SDCCAG8, ZKSCAN8, PSMB8, SSR1, ABCF1, KIAA0319, ZBTB4, XCR1, NME6, TUBB, PGPEP1, IRF3, TRIM26, AXDND1, HLA-DQA1, PRRC2A, OR2B2, MAPT, IQGAP1, HLA-DQB2, IL12RB1, CCDC8, CTBP2, AFF3, TNFSF9, NOTCH4, NEDD4L, ATF6B, ERBB2, IL18R1, TRIM31, PGAP3, GSDMB, ELL, NFKBIL1, TBX21, CD59, TCF19, SCAP, HMGN4, TENM4, SMTNL1, PLPPR3, TNF, SPINK8, LY6G5C, CTSS, ADAMTS1, C1QA, HLA-DRB5, COL11A2, BTNL2, LSM4, PSORS1C1, ISYNA1, MARK2, SFTA2, NMU, HACL1, CFAP77, HLA-DRB1, FUBP1, DYRK3, TOMM40L, TTLL8, BTN3A2, UBLCP1, RREB1, WDR97, SEMA4B, GFPT1, GOLPH3L, CLIC1, ZSCAN12, IL17REL, B3GALT4, LTB, TRIM27, TSPAN14, TIRAP, TSBP1, ZKSCAN4, ARHGAP27, KANSL1, IRAK2, NKAPL, HLA-DQB1, GABBR1, XYLT1, IRF5, NFKB1, SKIC2, PTGIR, C6orf15, RIN3, MAST3, SPTSSB, TOM1L2, OPLAH, PBX2, WDR37, DDR1, ICAM3, TNXB, ORMDL3, DIP2B, CPT1C, IQCN, CERS2, ABCB10, MOG, IKZF3, RAI1, SLC44A4, JAZF1, ST3GAL4, CTSK, H4C4, ZPBP2, CLEC16A, BCL6, BAG6, CCHCR1, EEF1A2, HLA-DQA2, ELMO1, CCSER1, CAVIN1, PREX1, VARS2, GPSM3, DGKD, HLA-C, ZSCAN9, NR1H3, MCL1, LRRC3C, RNF39, ZC3H3, CHD5, LTA, PPP1R18, ITGBL1, ZSCAN23, DDAH2, STAT5A, IL36R, HPGDS
Column: HSR2-8-e70405-s003.csv--Unnamed_1

Genes (164): IL17REL, EEF1A2, ABCF1, PDE4D, IRAK2, NKAPL, RAI1, KANSL1, TRIM15, SLC44A4, CYC1, HLA-DQA1, MYO15A, CTBP2, GFRA1, ZSCAN9, TRIM27, ISYNA1, FOXP1, AXDND1, PDE4C, DDR1, ZKSCAN4, SFTA2, OR2B2, ZC3H3, NOTCH4, LSM4, AFF3, ZSCAN12, ZSCAN23, ZMIZ1, IRF5, RNF39, GOLPH3L, TNF, LRRC3C, UBLCP1, ZBTB38, ITGBL1, IL36R, ERBB2, PSMB8, TTLL8, TIRAP, CCDC8, ADAMTS1, ABCB10, NMU, CPT1C, CTSK, TNFSF9, NEDD4L, PBX2, SKIC2, NFKB1, BTNL2, TNXB, PRRC2A, CCSER1, LTB, STAT5A, GFPT1, LY6G5C, JAZF1, CD59, C1QA, PGAP3, IKZF1, CTBP1, CLIC1, PRRT1, ICAM3, B3GALT4, OPLAH, XCR1, PREX1, DAGLA, HLA-DQA2, GATAD2A, ST3GAL4, SPRED2, CHD5, HLA-DQB2, TSPAN14, ZGLP1, NACC2, ZPBP2, APOL3, MARK2, GABBR1, MAST3, COL11A2, GSDMA, KIAA0319, NHLH1, MAPT, IL18R1, NME6, TENM4, MESP2, XYLT1, DIP2B, TOMM40L, RREB1, NFU1, ARHGAP27, PPP1R18, C6orf15, CERS2, HACL1, IQCN, DYRK3, NPAS2, BAG6, BTN3A2, CILP2, WDR37, FUBP1, DRG2, ZKSCAN8, VARS2, CTSS, NFKBIL1, NFE2L3, GPSM3, OR2I1, SREBF1, SMTNL1, PSORS1C1, ELMO1, PTGIR, HLA-DQB1, TRIM26, ZNF589, HMGN4, KCNQ2, FLNC, SPINK8, SSR1, LTA, NOD2, TOM1L2, MUC21, MCL1, SCAP, CCHCR1, CLEC16A, IKZF3, IL12RB1, BCL6, DDAH2, TRABD, SDCCAG8, APOM, FOSL2, DGKD, TBX21, ELOVL7, ORMDL3, FURIN, GSDMB, RIN3, IL7R
Column: HSR2-8-e70405-s005.csv--Unnamed_1

Genes (115): MRPL4, MTMR2, CARD11, GSDMB, AHR, ZKSCAN4, ATF1, ERBB2, IQCN, SIK1, SLC35E1, CEP170, IL18R1, ORMDL3, KDELR2, NFU1, ALS2CL, BTN3A2, HCAR1, ZMIZ1, SLC8A1, SPINK8, TGFBR3, RPS18, NBN, ZSCAN16, SACM1L, PDE4D, PFKL, NFKB1, LPAR1, NLRC4, ADAMTS1, USP40, MAF1, SMARCD2, FPR3, IL12RB1, PPP2R3A, TNFSF4, C6orf47, CALM3, PCDH12, MSH5, FHDC1, BCL2L11, PRXL2A, HLA-DRA, STAT5B, PGBD1, EPS15L1, FAM184A, PPIP5K2, GIN1, ZKSCAN8, CAPRIN1, B4GALT3, AFF3, FCMR, NLRP3, RNF39, MAST3, ADCY7, TNFSF8, FMO4, C1QA, RASA2, CCDC136, SAMD3, HLA-DQB1, MCM6, NAT10, ZSCAN26, MAFB, JAZF1, SHARPIN, SLC6A20, EGLN1, PGAP3, PAM, ZNF165, PTGIR, PREX1, CCRL2, CEP57, IL18, CXCR6, TENT4B, LSM4, SLC35G5, ZNF589, MADD, NUP133, ZC3H12A, NME6, LRRC8B, ARID3B, FAM76B, IRF3, FOXRED1, WDR97, IQGAP1, LRRC37A2, SMARCC2, NXF1, STX16, FPR1, SDCCAG8, GDPGP1, ARFIP1, PHOSPHO1, DENND1B, GFPT1, NDUFS2, POLR1H
Column: HSR2-8-e70405-s007.csv--Table_S3_Summary_data-level_Mendelian_randomization_analysis_for_association_between_gene_expression_and_OU_in_discovery_stage

Genes (115): HLA-DQB1, MADD, ERBB2, LSM4, CEP170, SLC35E1, ZC3H12A, RPS18, ZKSCAN8, BTN3A2, HLA-DRA, PREX1, SDCCAG8, ZSCAN16, PPIP5K2, IL18R1, NFKB1, ALS2CL, SMARCC2, FHDC1, ARFIP1, NXF1, SLC6A20, IL18, C1QA, CALM3, IRF3, RNF39, CARD11, CAPRIN1, PGBD1, HCAR1, FAM184A, IQCN, ORMDL3, USP40, KDELR2, SACM1L, AFF3, SMARCD2, SHARPIN, CCL4L2, PCDH12, EGLN1, EPS15L1, NUP133, AHR, TENT4B, DENND1B, B4GALT3, MAFB, GDPGP1, GIN1, NME6, CXCR6, WDR97, POLR1H, NAT10, RASA2, ATF1, SIK1, NFU1, CCRL2, IL12RB1, MAST3, IQGAP1, LPAR1, ARID3B, JAZF1, PFKL, C6orf47, ZMIZ1, GFPT1, CEP57, PHOSPHO1, PRXL2A, ZNF589, FPR1, ZKSCAN4, PAM, ADCY7, NDUFS2, MRPL4, SLC35G5, SPINK8, BCL2L11, STX16, MCM6, GSDMB, MTMR2, TGFBR3, FMO4, ZNF165, LRRC37A2, TNFSF8, STAT5B, MAF1, PDE4D, MSH5, NBN, PPP2R3A, ADAMTS1, SLC8A1, PGAP3, CCDC136, FAM76B, FOXRED1, TNFSF4, SAMD3, LRRC8B, FPR3, NLRC4, NLRP3, PTGIR, FCMR
Column: HSR2-8-e70405-s007.csv--Unnamed_1

Genes (142): MAFB, HLA-G, SLC6A20, ZBTB38, TENT4B, SDCCAG8, PPP2R3A, TNFSF4, NME6, CALM3, SIK1, ARID3B, CCDC136, GLCE, LRRC37A2, ZGLP1, GIN1, RPL3, MPHOSPH9, MAF1, ZSCAN26, ARFIP1, IQCN, ALS2CL, MLH3, POLR1H, RPS18, PGAP3, MRPL4, MANBAL, NFU1, CEP170, TRIM31, GFPT1, USP40, PGBD1, CARD11, MADD, LPAR1, PEX19, SLC35E1, DDR1, CDC25A, SMARCD2, FPR3, GSDMB, IL18R1, GATAD2A, CBX3, FAM184A, ATF1, SMN2, RNF39, IL12RB1, MSH5, GPX3, RASA2, CXCR6, ADAMTS1, EPS15L1, CAPRIN1, NLRC4, SAPCD2, NFE2L3, PDE4D, CADM2, NLRP3, PAM, ZMIZ1, STAT5B, TNIP1, STX16, WDR97, SLC8A1, HLA-DQA2, PPIP5K2, ZKSCAN8, FAM76B, SAMD3, NDUFS2, AHR, DACT3, MGRN1, ZC3H12A, SPINK8, NBN, ZNF589, FOXRED1, MTMR2, CYC1, GID4, C6orf47, SACM1L, KDELR2, BCL2L11, CEP57, ENTPD2, PHOSPHO1, SREBF1, LRRC8B, CCRL2, NXF1, PREX1, IL18, PCDH12, ORMDL3, HCAR1, JAZF1, MLX, AFF3, TGFBR3, SHARPIN, MAST3, ITGB3, HLA-DQB1, PTGIR, GPAA1, C6orf62, PRXL2A, ZSCAN16, NAT10, HCAR2, BRD7, EGLN1, FCMR, C1QA, UAP1L1, IRF3, NFKB1, TOMM40L, SMARCE1, BTN3A2, B4GALT3, ZNF165, ADCY7, CBR1, PFKL, NUP133, DENND1B, ERBB2, ZKSCAN4, IRF4
Column: HSR2-8-e70405-s008.csv--Table_S4_Summary_data-level_Mendelian_randomization_analysis_for_association_between_gene_expression_and_OU_in_replicated_stage

Genes (141): CCDC136, TNIP1, MLH3, SMARCE1, EGLN1, FPR3, SHARPIN, PRXL2A, DACT3, GIN1, HLA-G, DDR1, MADD, PEX19, EPS15L1, RPS18, MSH5, TNFSF4, CADM2, TOMM40L, SMARCD2, USP40, ADAMTS1, NXF1, NDUFS2, TGFBR3, PFKL, NME6, PCDH12, CEP57, BRD7, ZC3H12A, ZKSCAN8, ZMIZ1, STAT5B, NBN, GSDMB, CEP170, KDELR2, PPIP5K2, GPX3, IL18R1, NFU1, HLA-DQB1, CCRL2, NLRC4, NAT10, FOXRED1, RPL3, TENT4B, MANBAL, RASA2, SPINK8, SIK1, PGAP3, MAST3, MAF1, ENTPD2, ZNF165, MPHOSPH9, AFF3, PPP2R3A, B4GALT3, GLCE, CYC1, SAPCD2, IL12RB1, NFKB1, ALS2CL, MGRN1, GFPT1, GPAA1, CBX3, JAZF1, STX16, SLC8A1, ZBTB38, IL18, NLRP3, FAM76B, HLA-DQA2, GATAD2A, ZSCAN16, LPAR1, C6orf47, PHOSPHO1, UAP1L1, SMN2, LRRC37A2, BCL2L11, SREBF1, ZNF589, CAPRIN1, NUP133, WDR97, HCAR1, MLX, SDCCAG8, MAFB, ATF1, PDE4D, PREX1, ITGB3, ADCY7, ERBB2, PGBD1, SACM1L, ZGLP1, ARFIP1, MRPL4, ZKSCAN4, PTGIR, ORMDL3, BTN3A2, POLR1H, FCMR, SLC35E1, AHR, IQCN, LRRC8B, C6orf62, SAMD3, FAM184A, CALM3, MTMR2, NFE2L3, ARID3B, RNF39, GID4, CARD11, CBR1, CXCR6, HCAR2, IRF4, C1QA, CDC25A, PAM, TRIM31, DENND1B, IRF3, SLC6A20
Column: HSR2-8-e70405-s008.csv--Unnamed_1

Genes (21): S100A12, TNFSF14, CLPS, BTN3A1, BTN3A3, GLCE, IL12B, IFNGR1, PMEL, NFKB1, JUND, IL33R, ARFIP1, FCMR, TIRAP, CTSB, CSNK2B, BPI, ROR2, PLXNB2, ALDH2
Column: HSR2-8-e70405-s002.csv--Table_S5_Summary_data-level_Mendelian_randomization_analysis_for_association_between_gene_encoded_protein_and_OU_in_discovery_stage; HSR2-8-e70405-s002.csv--Unnamed_1

Genes (25): IL33R, ROR2, MICB, GLCE, TIRAP, TNFSF14, JUND, CXCL6, PLXNB2, PRXL2A, ALDH2, FCMR, NOG, BPI, ARFIP1, SELENOW, IFNGR1, BTN3A3, IL12B, S100A12, BTN3A1, NEU1, EPHA1, NFKB1, CTSB
Column: HSR2-8-e70405-s004.csv--Table_S6_Summary_data-level_Mendelian_randomization_analysis_for_association_between_gene_encoded_protein_and_OU_in_replicated_stage; HSR2-8-e70405-s004.csv--Unnamed_1

Paper: PMC11839742
